Paper: PMC10352249
Gene lists read by software from the paper's tables and supplementary files (Rummagene). Names were converted to human gene symbols, whatever the organism studied; row order is not kept.

Column: 41467_2023_Article_39844.pdf-4-C1orf61; 41467_2023_39844_MOESM7_ESM.xlsx-Fig_4-Fig_4a; 41467_2023_39844_MOESM7_ESM.xlsx-Fig_4-Unnamed_8; 41467_2023_39844_MOESM7_ESM.xlsx-Fig_4-Fig_4b; 41467_2023_39844_MOESM7_ESM.xlsx-Fig_4-Unnamed_23
Genes (20): PHLDA2 ARC PLAUR CYP1B1 PERP KCNQ2 COL1A2 TGFBI SLCO3A1 SOX11 ELAVL4 SEZ6L LOX ASCL1 MARK1 PDLIM4 DLL3 ALDH1A3 SYT17 BCAN
